Paper: PMC12850000
Gene lists read by software from the paper's tables and supplementary files (Rummagene). Names were converted to human gene symbols, whatever the organism studied; row order is not kept.

Column: FSB2-40-e71483.nxml-TABLE_1-Gene; FSB2-40-e71483.nxml-TABLE_2-Gene; FSB2-40-e71483.nxml-TABLE_3-Gene; FSB2-40-e71483.nxml-TABLE_4-Gene
Genes (5): GPR65, LDLR, PLIN2, TGFBR3, TRIM14
